Paper: PMC11538704
Source: Rummagene, which extracts columns of genes from supplementary tables. Genes are given as human symbols even where the study used another organism, and not in the table's order.

Column: ADVS-11-2403430-s001.pdf-0-Ensembl_Gene_ID; ADVS-11-2403430-s001.pdf-0-Gene_Name
Genes (17): ABCB4 CFAP74 BIRC7 RPS15 PCDHGA10 HOXB4 GRAP CLSTN3 SKAP1 TFEB FAM178B EEPD1 MCOLN3 SNTB1 ENDOU ALOX15 HOXB5

Column: ADVS-11-2403430-s001.pdf-1-ENSG00000236088
Genes (18): HOXB6 FRS3 SLC25A27 CCDC188 HOXB7 PLGLB2 INHBB NSUN6 GRP COL11A2 RAG1 PHF1 KANSL1L NT5DC4 FUT1 ADGRF3 TH SLC29A4

Column: ADVS-11-2403430-s001.pdf-1-COX10-DT
Genes (19): KANSL1L HOXB7 FUT1 PHF1 ADGRF3 COL11A2 NSUN6 INHBB NT5DC4 GRP PLGLB2 HOXB6 CCDC188 SLC29A4 TH RAG1 FRS3 GRAPL SLC25A27

Column: ADVS-11-2403430-s001.pdf-2-ENSG00000276691; ADVS-11-2403430-s001.pdf-2-Novel_gene
Genes (17): BCAM CCNI IGFN1 IGLON5 NR1D1 FAM89A PLXNB3 FAM43B CLMB NPR3 ENO3 FAM227A SLC5A4 RPH3A GABRA4 FABP3 IZUMO1
